Paper: PMC5270224 (part 1 of 2)
Source: Rummagene, which extracts columns of genes from supplementary tables. Genes are given as human symbols even where the study used another organism, and not in the table's order.

Column: 13059_2017_1156_MOESM10_ESM.xlsx-Hypervar_prom_methyl_monocytes-HGNC_symbol
Genes (29): PARVG PIPOX DOK3 GPBAR1 C12orf71 TMEM63A WDFY4 MEF2D SLC1A5 GLIPR1 ALDH3B1 PPP1R17 SLC49A3 TRERF1 SPATC1 GHRL KLHL30 P2RX1 PGLYRP4 GRAMD2B RNASE1 FCER1G MSR1 TNIP3 TTC3 GXYLT2 DGKZ FCHO1 ICAM4

Column: 13059_2017_1156_MOESM10_ESM.xlsx-Hypervar_prom_methyl_neutrophil-HGNC_symbol
Genes (62): KRTAP5-9 GRB10 SHCBP1 ARAP3 PTX4 S100A8 AFAP1 RAB3IL1 CRACR2A PKMYT1 GLT1D1 GNG7 PKNOX1 IPCEF1 ITGA2B SLPI CDA PCGF3 NCK2 SLC75A1 ATG7 B3GNT7 TTC36 OTUB1 AGTRAP ANXA3 SLFN13 ADAM8 CHI3L1 CEACAM8 PACSIN3 IFNLR1 ZDHHC5 USHBP1 CEP85 KIFC3 NOD2 GTF2IRD1 OVOL1 ETV2 PLXNB2 SERPINB2 KDM4B STK38L ARHGAP24 FHL3 PDSS1 CLC NIPAL4 FARS2 ICA1 UBE2I SOX12 MFN2 RASAL3 SIGLEC9 P2RY6 PTPRE KCNJ15 PNPLA2 AARS2 CSGALNACT1

Column: 13059_2017_1156_MOESM10_ESM.xlsx-Hypervar_prom_methyl_T_cells-HGNC_symbol
Genes (12): UBXN10 SHB SLC44A2 POC1A ITGB2 MAN1C1 HIVEP3 ASCC2 H6PD DDX60L SLC25A22 CRYGN

Column: 13059_2017_1156_MOESM10_ESM.xlsx-Hypervar_body_methyl_monocytes-HGNC_symbol
Genes (34): DNMT3A CYBRD1 KLRK1 DGKG RYR1 ACTR3 MAD1L1 KRT80 COL23A1 PLEC SNX29 LSM5 RAMP1 BSDC1 HIVEP3 PPT1 NCOR2 GALNT9 ABTB2 RPTOR CDK20 PDGFRB SORCS2 PODNL1 MATCAP2 MEIS1 BABAM2 EXOC2 WNT5B GGCX RARA CFLAR ALK FHL3

Column: 13059_2017_1156_MOESM10_ESM.xlsx-Hypervar_body_methyl_neutrophil-HGNC_symbol
Genes (67): COMMD10 PIP4K2C PCGF3 CLCN7 KREMEN1 CHCHD2 TESMIN ASH1L MYO3B SLC9D1 WDR86 SIRPG HIPK2 COL9A3 UBE2W EXOC2 NADSYN1 TMEM242 MAPKAPK2 DGCR6L CCDC81 LYG2 MYLK3 CSNK1D RAB35 RAB37 CPEB4 RABL6 CUL5 RPS6KA2 BLVRA EHD1 TRAF2 VAMP1 TRIO SYNPO2 TMEM51 JPH3 HTRA3 SRGAP3 WHRN CCDC88C RBPJ RADIL DOCK10 MAD1L1 ARHGAP26 GJB2 WNK1 PINX1 SORCS2 COL4A1 POLE MICALL2 RIN1 PPT1 C3AR1 CYB5R2 MIDN SEC62 COL23A1 NFIC ATXN2 PRDM2 PLEC PLPP3 PRKAR1B

Column: 13059_2017_1156_MOESM10_ESM.xlsx-Hypervar_body_methyl_T_cell-HGNC_symbol
Genes (12): HIPK2 DERA CBFA2T3 CLEC4A MAD1L1 PTK2B MAST3 DUSP7 LRP11 ANKRD13B RAD51B LRP5

Column: 13059_2017_1156_MOESM9_ESM.xlsx-Monocytes-Unnamed_1
Genes (74): PIPOX WDFY4 DNMT3A HTR1B GXYLT2 DGKG FHL3 HMHB1 GRAMD2B LSM5 PGLYRP4 PPP1R17 ALDH3B1 P2RX1 SLC49A3 SORCS2 GHRL ABTB2 BSDC1 FCER1G WNT5B KLRK1 TMEM63A KLHL30 MSR1 RARA GGCX ACTR3 RPTOR AZU1 ALK RYR1 MED11 SLC1A5 COL23A1 PDGFRB KLK10 PLEC RNASE1 MAD1L1 C12orf71 ATP1A2 MEIS1 PODNL1 EXOC2 CDK20 GPBAR1 PPT1 DOK3 BABAM2 CYBRD1 KRT80 MEF2D ICAM4 SBNO2 GLIPR1 RAMP1 GALNT9 HIVEP3 CFLAR FCHO1 TNIP3 SPATC1 TRERF1 CBS PARVG SNX29 TTC3 NCOR2 KLC2 KCNE1 MATCAP2 DGKZ S100A7A

Column: 13059_2017_1156_MOESM9_ESM.xlsx-Neutrophils-Unnamed_1
Genes (168): ARHGAP26 COL9A3 ETV2 SEC62 PRTN3 STK38L CBS NCK2 S100A8 CHI3L1 MYLK3 PLEC HTR3A SUN5 ADAM8 MEGF11 KANSL1 TTC36 CDH15 GALNS CRACR2A KIFC3 PKNOX1 TMEM51 ZDHHC5 SLC75A1 PACSIN3 AFAP1 NIPAL4 TESMIN ITGB1BP1 PPT1 B3GNT7 SRGAP3 PRDM2 VAMP1 ASH1L ITGA2B ADAMTS14 WHRN KRTAP5-9 MKX GTF2IRD1 LYG2 MIDN PTPRE DGCR6L KDM4B KCNJ15 TRAF2 HIPK2 PRKAR1B RAB11FIP3 PINX1 PIP4K2C MICALL2 CLC PKMYT1 HOXC4 FHL3 CCDC81 RIN1 NFIC STON1-GTF2A1L ARAP3 COL4A1 LPCAT1 ATG7 P2RY6 BLVRA RAB35 HTRA3 ANXA3 NR2F2 PCGF3 GSDMD SLPI DYNAP RADIL IPCEF1 ICA1 ZFYVE19 COMMD10 C3AR1 TXNDC5 DBNDD2 GNG7 GLT1D1 TRIO GRB10 SIRPG DOCK10 CHCHD2 UBE2W GJB2 VPS28 CSNK1D MAPKAPK2 SERPINB2 PTPRN2 FARS2 OTUB1 MAD1L1 RBPJ ATXN2 ATP4B GABBR1 IFNLR1 JPH3 CYB5R2 NOD2 POLE AGTRAP SLC9D1 PDSS1 RPS6KA2 TSBP1 EHD1 GALNT9 AQP5 SORCS2 EXOC2 USHBP1 RABL6 PLXNB2 NDUFS2 OVOL1 RASA3 AARS2 ERICH1 CCKBR SOX12 WDR86 SLFN13 RAB3IL1 CPEB4 CEP85 UBE2I BAHCC1 KREMEN1 PTX4 ARHGAP24 CES1 CFAP43 CLCN7 EYA1 RAB37 CSGALNACT1 CTNS CUL5 NADSYN1 TMEM242 PLPP3 WNK1 COL23A1 ENTREP3 SYNPO2 RASAL3 SIGLEC9 SHCBP1 MICA CDA CEACAM8 MFN2 CCDC88C MYO3B ABCC1 PNPLA2

Column: 13059_2017_1156_MOESM9_ESM.xlsx-T_cells-Unnamed_1; 13059_2017_1156_MOESM7_ESM.xlsx-T_cells-HGNC_symbol
Genes (29): LRRC73 PTK2B DUSP7 UBXN10 PGAP2 TRIM15 LRP11 SHB RAD51B HIPK2 DDX60L SLC44A2 HLA-E HTR2A POC1A HIVEP3 MAST3 LRP5 ANKRD13B CRYGN CLEC4A ITGB2 MAD1L1 CBFA2T3 SLC25A22 H6PD ASCC2 MAN1C1 DERA

Column: 13059_2017_1156_MOESM2_ESM.xlsx-Monocytes-Ensembl_ID; 13059_2017_1156_MOESM2_ESM.xlsx-Monocytes-HGNC_symbol; 13059_2017_1156_MOESM4_ESM.xlsx-Monoctytes-Unnamed_0; 13059_2017_1156_MOESM4_ESM.xlsx-Monoctytes-Unnamed_1
Genes (14): PPFIA4 MCTP2 TTN TMEM107 SIRAL1 TMEM70 FCER2 ZBTB43 TTC39C TMEM176A APBB2 SYCP2L VNN2 SMAD7

Column: 13059_2017_1156_MOESM2_ESM.xlsx-Neutrophils-Ensembl_ID; 13059_2017_1156_MOESM4_ESM.xlsx-Neutrophils-Unnamed_0
Genes (1127): UBE2E3 MLX CORIN TCP11L1 LNPEP HPS6 CEP68 ADAP1 ZYG11B ZFR RUSC1 MEPCE C1orf74 CHAC2 DDX31 FCMR FANCI KCNH3 BRAT1 SS18 TRIM5 DPP8 IFFO1 PIK3C3 ANKS3 STK11IP E4F1 CAPNS1 PUSL1 CASP2 PSMD4 QPCTL ANKRD28 PPIP5K2 CIITA B9D1 DNAJB2 AURKAIP1 TMX3 PARP10 PRKDC CNOT11 CSTPP1 ALCAM VIRMA ABITRAM CD44 AP3B1 AGAP4 RABEPK ELK4 FNDC3A TWF2 PHF11 IRF2BP2 C11orf71 SMPD3 MTFR1L BOLA1 ZRANB3 SERPINB8 KIAA0586 JADE2 RFXANK EID2 TTC19 AMDHD2 VSIG10 GALM CLINT1 MGAT1 SLC35E3 KAT8 COA1 PIP5K1B HMGN4 REV1 ELAPOR1 LFNG TAF5 CYB561D2 WSB2 LAP3 TFG NPRL3 HLA-DRB1 LY75 PHETA2 EPSTI1 CNOT4 ACTR3B TRIM37 COQ10A FAM185A COQ8B NPC1 VPS41 EIF4ENIF1 TRABD DDX18 POLR3H SETD6 CHD6 POLR2C ANKRD39 PPP2R5B ZMYND8 MYO10 MPP7 SYNJ2 ELOB EXO5 RPL3 GPT2 SGMS1 TMEM216 USP54 MSRB2 CEP43 CLOCK PRSS27 FKBP15 CYB5D2 HDGF PPP1R14B LRRC8B PITPNB MXRA7 XRN1 DUSP28 CTDP1 NAGK S1PR4 PSMB10 DEF8 GPR65 GRK5 PPP6C ANKRD17 RPL21 ACO1 UROS XTBD1 ROM1 PMM2 LRWD1 ATXN3 ARFGAP2 RAB11FIP2 ALKBH5 TMEM268 RCBTB2 CEP83 ATP5F1B TDRD7 ETFBKMT ZFAND2B GSR CAPN2 MYEF2 FRS2 COQ7 IDNK SLC35E4 POLR3G TMEM123 KBTBD11 NFX1 CLSTN3 NDUFB10 FBXO39 PGM5 SQSTM1 ZNF250 CYP2R1 FAM174A ARPP19 UBE2D4 GOLGA8A CFD C4orf33 CATSPERH MTAP DHRS12 CCM2 SLC16A5 SIRT6 RRM2B HNRNPA1 THUMPD1 ZNRF2 DSE ERCC1 LAMP1 LMNB1 ZNF264 NAP1L1 TIMM10B CCDC9B TMEM273 CLN6 BRI3BP MBD2 KLHL21 CHMP6 UBXN11 KSR1 TMEM106B KIAA0319L GM2A JMJD6 TNIP2 TRIM27 ZNF419 NSUN4 ABHD8 IFIT5 TTC17 HSPA9 PODXL MTMR9 PRG4 METTL23 ATF7IP CPTP TAX1BP3 RHOT2 ZNF66 ERBB2 PPP1R12B PHKG2 HMBS MAP3K13 PSMA3 TMEM170B AGAP6 PGAM1 ANXA9 H3C13 GALNT11 SLFN12 POMK MRPL28 PRP4K FBXW8 RPS14 HM13 DTYMK TRIM22 CRACR2A TFDP1 PPP4C TXNDC12 PPP6R2 HFE PLD2 SLC66A2 SRSF5 CLCN2 NAA15 MAT2A ZFAND2A C2CD5 LGALS8 ZNF93 TXNL1 PARL BMERB1 RELB SATB1 PTPRN2 TTLL5 ICA1 EFR3A SLC29A1 DUSP23 LRRC34 ZNF605 LRRC42 HEBP1 PLEKHO1 CCDC150 TFAM MFN2 UCKL1 DNAJC10 SCPEP1 NSMAF POLA2 H6PD RACK1 FUZ TUFT1 RNF146 DTX4 ING2 RPL7 HLA-DMA XPR1 FOSL1 PRORP CHRNE ZNF398 MRPS15 TSC1 GUSB ZSCAN16 STAR PHF13 SEZ6 ERCC6L2 ZMAT5 ZNF830 GLS PDZD8 DDB1 PRKCH MCAT RSRC1 PNPT1 TMCC1 TIAM2 VPS33B CHST2 HLA-DRB5 TCF25 STRAP MAP2K6 CNTRL SYNCRIP ACSS2 NARS1 NDUFA2 CARD19 MTIF3 SLC41A2 TTC38 ZDHHC20 TMEM120B MOB3C GPX4 ARL6IP6 SPART USP10 ITGA4 RIF1 AGPAT2 PIGX ATM RPS11 ERI1 ATP2B4 WHRN RPL13A MYO5C DNAJC1 P2RX4 C6orf47 DERL1 DDX60 PTRH2 SPATA2L NAXD RPL6 PKN1 C10orf105 RPL4 NACC2 ABHD17A ZNF354A USP24 SH3BP5L NFXL1 GLTP FADD KLHDC8B BLTP2 TASOR2 MBTPS1 CABIN1 LAPTM4A PLAA TMED1 M1AP RRAGC STIM2 PKM EMP3 FMC1 GSTK1 ARRB1 RPS27 RETREG3 KANSL3 PCGF3 DMTF1 ZCCHC24 CSPP1 TRAPPC9 HPD TPCN2 EFCAB14 SSNA1 IAH1 PEX16 CACFD1 FOCAD NUDT22 GALC HAUS4 CS SPRYD3 ECHDC1 ISOC1 PIAS2 CCDC112 KLHL6 UBAP2 STAT2 TRAPPC2B TJP2 UBLCP1 ACOT13 STK16 COMMD8 WBP4 FEZ2 RNF144A TIMM29 LSM12 DNASE2 TTLL11 CYBA NELFCD TMOD2 MPC1 ARF5 ANKRD37 GRIN3B PRDM4 ACSL5 IFI44 FNTB TRA2B MCM5 MAPK8IP2 ST7L DRAP1 SEPTIN4 MSH6 LRRC8C NAAA PRDX5 TSLIG3C SLX4IP SLC25A1 PTPRA SMARCC1 MOB3B HYCC2 PPT2 SLC45A2 CYP51A1 TMEM250 ZNRF1 CLDND1 PDLIM2 PSMA7 GPATCH1 TMED8 NUP88 TSEN34 RAB43 LRPAP1 CMTR1 ATG4D SMARCD3 PAPSS1 NCLN JTB DUS2 ZBTB39 TENT2 CORO1B CLEC12A IFIT1 STRN AFG2A PGS1 ISG15 TMEM165 RNLS H3C14 SLC37A2 NANOS1 STAMBP SPATA6 DDX19A WDR11 RTP4 YTHDC2 C9orf40 GPX1 OTULIN PPP1R21 ARF6 IK POLB FYN RBM15 ARB2A AKAP11 NAXE AP5Z1 RNF215 TXNDC17 BEND3 TIMM10 HORMAD1 TAFA2 RPL32 MIEF2 TOLLIP SLC67A2 TMEM192 GEMIN7 XRCC6 SNRNP25 LYSMD2 SNX16 RPL11 TCAIM TBCB NXN EIF2AK2 EIF1 ICE1 PARP16 BRMS1 NLRX1 ZGPAT ENY2 PLEKHA3 COPE SENP8 ZNF91 CD160 UPK3B SP100 SLC30A1 ZNF787 RBKS CAT TMSB10 USP39 GNGT2 ANKRD42 BBC3 ACADVL UBE2L3 SLC39A11 VPS13C AVIL WDR91 CYB5R1 UNKL LSM14B SYNE1 TATDN3 BRD10 MTHFR SLC39A6 FAM89B ARPC4 CTSC VPS53 RPS27A DLEC1 UBTD1 AP4E1 STARD3 MRPS27 MED25 LRRC75B MTFMT RPA2 CSNK1G2 MVD SLC9D1 TCEA2 RPL9 MRPL16 SLC25A51 COPS3 IFT56 TSPO FAM133B TAF2 PEX7 BACC1 PRCP FRMD8 RSAD2 ZSCAN30 OXA1L EID3 ZKSCAN4 XPO7 IKBIP BBS4 KATNBL1 EIF4A3 ZNF641 EEF2 ELK3 MSI2 EEF1A1 ARMC2 ARHGAP19 OCEL1 PLEKHM2 DYNC1LI1 CEP295 SF3A3 ABHD1 ALYREF SSBP3 ANKRD9 ZNF282 TCFL5 API5 TMTC2 DNMBP BCAS3 B3GALT4 SPSB3 IPO4 SCARB1 KPNA6 COA4 XPNPEP3 PSMC4 GCH1 ADORA2A ENKD1 IFI35 ARFGEF2 KPTN TREX1 PTCD1 ARFGAP3 HSP90AA1 ABCC5 GBP3 GPR108 MAPRE3 NELFE GBE1 FLCN ZFPL1 IKZF5 BORCS6 TAF8 MED1 C2CD2L ZNF138 SLC24A1 CCDC69 RTN4IP1 KCTD9 NAPRT ARL17A TFIP11 AP3M1 CLTB KNSTRN SWSAP1 IPMK PRR3 SLC71A2 GFUS EPN2 MTOR DTD1 RPS6 GALNT7 DGAT1 LYPLAL1 HLA-DQB1 RUFY1 TSSC4 CCND3 ABL2 TMED5 SPCS2 RNPEP CHIC2 MED29 CCDC28B CAST CHCHD1 ARRDC4 PHKB FHL3 RNF43 MICALL2 RNF185 PPM1F ATP5IF1 XRCC3 FAIM PSME3 TNPO1 CREB3L4 FBXW5 DUSP3 TNFRSF10B ATP8B3 LAMTOR4 GPAT4 MRPS25 H4C16 CLK4 EXOSC7 MSRA EXT1 NUP210L MAF1 AP1S3 CAB39L DOCK9 HLA-DMB YIPF4 HILPDA RRAGA NDUFS8 RC3H2 DYM ZNF518B RFC1 POP5 SHPRH NAA30 OGFR SKAP1 LRP8 ASPH DNAH7 HERC6 RBM26 MPI MARCHF2 OTUD4 GRB10 PHACTR1 THAP9 UQCRC2 MAP3K12 RSBN1 MIIP VLDLR SLBP KDM2B RAB7A MIA2 PSENEN RPS3A POLD3 MLLT10 DNAJC25 PGM2 ZFYVE1 TEP1 IFI6 NPRL2 CEP170 DHODH SPTB GLMP GLRX DYRK2 MAML2 PFDN6 ASNSD1 SPTBN1 IFIH1 QSOX1 VPS18 SPINDOC HES4 ADAMTSL4 EML4 COQ8A EIF2D INTS4 HERC5 RPL19 TTC4 ESRRA DNAJB5 MEF2A TNPO3 HEATR5A COPA TMEM223 ZNF789 IQCB1 ANAPC2 KAT6B KMT5C TTC9 ECD UBE2W NUCLEOLIN DNAJC3 DHRS7B GATB ELOVL1 KYAT3 SLC7A6 CISD1 NCKAP1L PLEKHJ1 CCAR2 PKD2 TCHP DDHD1 NUDT16L1 CBX8 PWP1 GPR157 FBXO36 GRPEL1 CALML4 HYAL3 WDR7 PIGF ERO1A LPCAT3 FIP1L1 ARHGAP44 AMACR UTP20 DAPK3 ATAT1 PKN3 EXT2 ARIH1 PDE6G WRAP73 ZNF254 DXO STAM SNX11 PNO1 LEPROT SNX2 TRIM11 NIPAL1 GON4L SEC31A EYA3 UBA52 MIX23 SETD9 EMC1 KIF3B NCSTN UPP1 CHMP1A DTNBP1 ZNF211 UBE2S TSR3 CYREN RAP2B RANBP2 KIFC3 H3C15 DDX24 PACC1 RBM12 IL10RA RMDN2 ATP13A3 CLSTN1 PGP SFXN3 S100PBP DDX21 OPA3 HS2ST1 UNC93B1 CNOT2 TOMM40L DPY19L3 SGPL1 DNAJB9 SLC75A1 CD2 C1GALT1 PRKCQ PPCDC WWOX NDUFB6 FAAP24 DHX58 HTRA2 RPL7A CMPK2 COQ2 NAB1 PKP4 PAQR7 PCM1 FBXO30 MFNG GLRX2 PIK3IP1 PBXIP1 MICA STARD10 NKX3-1 FIG4 NFATC3 ANXA5 LY6E UBE2M CD4 ZNF487 MEIOC IQCC UBE2L6 STX10 IRGQ HMG20B DRC3 SIRT2 CNNM2 PPP2R5A PTMA YBX1 RPRD1A KIAA2013 OSGIN2 POFUT2 GAA LDHA ZNF708 TRAF3 PPP1CC ANGEL1 LHFPL2 NMRAL1 SLC45A4 ADRM1 ITPR1 KLHL5 APOLD1 OAS2 VWA5A TPT1 PET100 MX1 CDADC1 KCTD20 RASSF1 TPK1 BCAT1 TMEM63C SANBR CNPPD1 BANP PANK3 STUB1 CCND2 NAP1L5 ZNF737 RPS25 HUS1 HEXB CPT1B SAMHD1 PPP2R3C PDE6B COL9A2 TTC21A ZNF485 OAS3 CEP104 RALGAPA1 TRPS1 ZCWPW1 PCSK5 GNL1 CKLF ABHD17C TMEM106A CDC34 PLGLB2 UGGT1 EPG5 ZDHHC13 RFWD3 EIF2AK1 STARD3NL LIG3 CBX1 MAGOH KIAA0930 ARF3 UHRF2 B9D2 TPP2 ORAI3 TRAF3IP3 SAMSN1 BDP1 PARP12 HNRNPA0 GPR61 MAD2L2 MBNL1 MTMR12 ELP3 TFRC AQR RABGEF1 SND1 ACTR1B CSTB CNOT1 UBXN6 CCDC157 CHCHD2 APOL6 HEXIM2 ZNF721 CTNNBIP1 RPL23 MED16 FKBP2 MRGBP ATP6V0B SMIM26 HSD17B4 GPX3 ENTPD7 MTMR2 STKLD1 FAM184B PPP1R16A FLVCR1 SCML4 HRK OTOA GCNT2 SPIDR IL6ST SRP72 RETSAT NELFB ZCCHC2 PPP6R3 THUMPD3 ENSA FRMD3 ADAM17 PICK1 POLR3D DOP1A XAF1 ZNF107 SCARB2 ALOX15 DDHD2 SLC61A1 IFI44L USP48 PAM ZNF3 CMTM1 TUT4 CMTM3 ANAPC1 TEPSIN MOK TMC6 ARRDC1 GTF2F2 PAG1 PXK SIVA1 UBE2D1 BBX HELB NECTIN2 TMEM205 MYCBP2 RUVBL1 CDIPT ALKBH4 DGKQ AEBP2 GPD2 EMC9 NACA ATP6V1C1 NSUN3 ALKBH2 OSBPL9 MDM2 GCFC2 PGAP2 ZNF587B DUT ADPRS BAIAP3 KMT5A DNAL4 HNRNPDL SGPP1 SOAT1 SRPK1 LONP2 GSTO1 SORD

Column: 13059_2017_1156_MOESM2_ESM.xlsx-Neutrophils-HGNC_symbol
Genes (1135): USP39 MCAT SLC75A1 XRCC6 MTMR2 COPS3 TXNDC12 EFCAB14 OSBPL9 HSD17B4 ICE1 LPCAT3 SLC25A1 PPP1R16A PSMC4 C11orf71 RPL32 PTCD1 CCAR2 ZNF721 ANKRD39 CCDC112 BBX TFDP1 MPP7 ZFR LRP8 POLA2 LAPTM4A EID2 ACO1 PGAM1 KLHL21 PCSK5 MT-CO3 SGMS1 HEATR5A POLR3H CACFD1 RBM15 ZNF254 FAM184B HEBP1 THAP9 SIVA1 XPNPEP3 UNC93B1 PRSS27 MLX PARP16 BANP ELOB VIRMA FBXO36 OAS2 VPS53 RASSF1 ARRDC1 NUCLEOLIN SIRT6 UCKL1 TSPO CKLF SNRNP25 NSMAF TRAF3IP3 H3C14 RNF144A PLEKHO1 PACC1 LFNG KCNH3 DDX21 WWOX BBS4 FLVCR1 CD4 INTS4 PIAS2 EIF2D MT-CO1 COQ8A ZNF282 RUSC1 MOB3C CHCHD2 SERPINB8 MBTPS1 PLEKHJ1 CHRNE DMTF1 TPT1 BEND3 GBE1 TOLLIP NBPF11 ARHGAP19 NUDT16L1 GPATCH1 UBE2E3 SOAT1 TMOD2 LNPEP DYRK2 DNAJC25 HM13 ARFGEF2 CSNK1G2 RPS11 MAGOH HMGN4 THUMPD3 KBTBD11 TMEM120B LENG9 RSBN1 NUP88 NAPRT NDUFS8 MRGBP FAM133B HNRNPA0 DRC3 MRPS27 CTDP1 JTB EMP3 MDM2 MEIOC DLEC1 UQCRC2 NLRX1 ANKRD17 ZNF354A PRORP KLHL6 SLC29A1 ZNF789 CHCHD1 HNRNPA1 NAXD WDR7 AP3M1 RAP2B GLTP TIMM10B ING2 KAT8 DNAJB5 DDX60 ZDHHC20 SPINDOC SH3BP5L ZCWPW1 FUZ GALNT11 HSP90AA1 IPO4 RNF146 GON4L PRICKLE4 FADD DSE ZNF398 SRSF5 RTP4 ANAPC2 IRGQ FHL3 BACC1 ZMAT5 PNPT1 HLA-DQB1 PET100 TSLIG3C GPD2 PPCDC SNX2 TJP2 UBAP2 PLEKHM2 ATP6V1C1 C6orf47 TMCC1 DPY19L3 UBXN6 NELFCD ITPR1 GRIN3B GPR157 PIGF IFIH1 BCAS3 MTHFR SATB1 STAR ZNF641 ZCCHC24 ATP2B4 ZNF708 NUP210L GNL1 TBCB WHRN SAMSN1 ADORA2A RC3H2 NARS1 TXNDC17 TAF8 NBPF14 TMEM273 CYB561D2 ICA1 PPP6R3 SLC61A1 FLCN KIFC3 TMED5 SCPEP1 IFI44 ANXA5 DNAH7 GALM TMEM268 GPX3 HES4 CMPK2 LRWD1 HNRNPDL GNGT2 MBD2 CD2 ZNF487 KIAA2013 PAG1 HFE CPTP MSH6 ANKRD42 TPCN2 PRDX5 ATP13A3 RNPEP UBE2W CEP43 RPL19 ISG15 VPS18 CCM2 RCBTB2 FAM185A CCDC150 ROM1 ANKRD37 AP4E1 MFN2 PRCP SLFN12 PDLIM2 MAP3K13 RPL7 EXT2 RAB43 SORD SMARCC1 TFG PGM2 OCEL1 H3C13 PKP4 AGAP4 MRPL16 ADPRS GEMIN7 DGAT1 IFT56 BLTP2 MAP2K6 ZNF830 JADE2 TFAM OXA1L SPIDR HLA-DMA CEP68 AKAP11 ACSL5 H4C16 S1PR4 MEF2A CLN6 PKD2 MGAT1 ARRB1 LHFPL2 MIA2 ATP8B3 TIAM2 NAAA PLEKHA3 HELB UBLCP1 GPR108 ATF7IP STK16 SSNA1 ATP5IF1 BRMS1 USP10 NAA15 GLRX2 MYO5C CAT TRIM27 TREX1 SPSB3 ERCC1 STRAP RNF185 ZFYVE1 STARD3 LONP2 GSTO1 TAF2 PMM2 TMEM216 NAP1L1 POFUT2 CAPN2 FOSL1 RPL21 EMC9 TAF5 TASOR2 PHACTR1 PAPSS1 H6PD ZYG11B XRN1 UBA52 GLS GCH1 GLRX PRKCQ KYAT3 PKM RPL9 SGPP1 LY6E ELK3 ATG4D DUSP28 PIP5K1B SLC67A2 UBE2L3 MYEF2 BRAT1 IK MTAP PHETA2 PLD2 ADRM1 FNTB NELFE NSUN4 MRPL28 UBE2D4 LAMTOR4 PAQR7 RTN4IP1 TTC17 CASP2 TMX3 ABCC5 LMNB1 APOL6 FEZ2 MED25 NACA SLC66A2 ERI1 COA1 MAF1 COPE TOMM40L VWA5A USP48 ORAI3 DYM TMEM250 CEP104 CLSTN1 CDADC1 SRPK1 KSR1 TCFL5 MPC1 PGAP2 CHD6 EPG5 EIF2AK1 TTC19 SPATA2L LDHA ABITRAM ATXN3 ALOX15 PXK UPK3B PSMA3 AGPAT2 CLK4 HPD IL6ST GM2A POP5 MIIP RBM12 FBXO39 GPAT4 COA4 CEP83 PNO1 EML4 FOCAD MIEF2 DUSP3 TXNL1 TRIM22 C2CD2L BRD10 AGAP6 CLCN2 RRM2B CLTB TUFT1 SETD9 KCTD20 DPP8 AEBP2 NFATC3 MCM5 C1orf74 H3C6 CYB5D2 HMBS EEF2 PICK1 KIAA0319L RABEPK METTL23 CLOCK NACC2 ZNRF2 HS2ST1 TPP2 HAUS4 SIRT2 TTC21A ABHD17C CRACR2A MFNG FAAP24 MTFMT TDRD7 DXO MAT2A PKN1 FRMD3 PANK3 M1AP PSMA7 ZMYND8 TNPO3 RFWD3 ECHDC1 RMDN2 ENSA ZNF66 ZNF587B JMJD6 PRR3 PFDN6 EEF1A1 HUS1 GATB CHAC2 TCF25 FAM89B IQCB1 MPI TEP1 ANKRD9 TTLL11 PRKDC RFXANK VPS13C DYNC1LI1 KATNBL1 MYCBP2 MTMR9 LEPROT ELOVL1 GLMP MAPRE3 IFIT5 ATAT1 KPTN PLGLB2 SLC35E3 ZRANB3 TMEM123 TSSC4 MED29 PRKCH SEC31A UBTD1 HTRA2 GRB10 EID3 TMEM170B KAT6B TMEM192 MRPS15 CMTR1 ARF3 DUSP23 LRPAP1 TRAPPC9 RPS3A NXN ARFGAP3 SHPRH SLC9D1 RANBP2 KIF3B CD160 PSENEN ATM TMC6 CYP51A1 GRK5 TFIP11 USP54 UBE2D1 TRIM11 TBC1D7 HLA-DMB CLDND1 LRRC8B KLHL5 MICALL2 SLC35E4 IFIT1 TMED8 PKN3 E4F1 BOLA1 ORAI1 ARL6IP6 AP5Z1 DDHD1 CHST2 CEP170 TMEM205 CHMP6 ARF6 CNOT2 PHF13 TFRC YBX1 COL9A2 ZNF605 SETD6 COQ10A CYP2R1 DNAJC10 STARD10 FKBP2 LRRC34 WDR11 PHKG2 EIF2AK2 RBM26 CCND2 SLC39A6 DUT SCARB2 STX10 TSC1 CALML4 POLR2C SFXN3 ALKBH5 HDGF TENT2 ALKBH4 PDE6B SLC45A4 ELK4 MTMR12 RELB ISOC1 OTOA DRAP1 EXT1 KCTD9 ANXA9 XRCC3 SLC45A2 STIM2 B9D1 CREB3L4 FRMD8 TEPSIN ESRRA VSIG10 C10orf105 TMSB10 PTPRA PPP2R5A UBXN11 RSRC1 LAMP1 ZSCAN16 TMEM63C ZNF518B TAFA2 RETSAT SKAP1 ASPH MAD2L2 CCND3 NMRAL1 KMT5C SMARCD3 RUFY1 DTNBP1 KIAA0586 SANBR PTRH2 ARFGAP2 ZSCAN30 DNAJC1 CNNM2 ZNF264 TUT4 HYCC2 PPP2R5B YIPF4 AMDHD2 PSMB10 HEXIM2 HMG20B ETFBKMT CYBA CTNNBIP1 HPS6 FIG4 UNKL NCSTN EMC1 ABHD8 SPRYD3 EXOSC7 STRN SPTBN1 PARP10 PPIP5K2 EPN2 KMT5A NDUFA2 C2CD5 DEF8 CYFIP1 APOLD1 DNAL4 SP100 DNAJC3 SNX16 PLAA ATP5F1B DTX4 PIGX CPT1B MARCHF2 DNASE2 WRAP73 FKBP15 DGKQ FRS2 BORCS6 ALKBH2 IAH1 NAP1L5 UTP20 MBNL1 XTBD1 TSEN34 DNMBP HILPDA CLINT1 SPART SPCS2 DHODH OSGIN2 ERCC6L2 PPP6C POLB GALNT7 RPS25 TNIP2 MLLT10 DERL1 TPK1 PGP SAMHD1 SLC16A5 PHKB FAM174A TRIM37 LSM14B TIMM29 ZFAND2B VLDLR RNF215 RABGEF1 OAS3 PPP6R2 PRDM4 LYPLAL1 IQCC SRP72 SYNCRIP ZDHHC13 ZNF419 ELAPOR1 CORO1B NCKAP1L EXO5 ATP6V0B XPO7 UBE2S QPCTL MXRA7 EFR3A PCGF3 HORMAD1 MAML2 PODXL FNDC3A ALCAM B9D2 DDX19A CS RETREG3 RALGAPA1 BBC3 PPP1R21 POLR3G ABL2 TRABD FBXW8 PDE6G RFC1 CMTM3 STUB1 ITGA4 HYAL3 ARPC4 CNPPD1 ZNF485 CEP295 OGFR CTSC ANKRD28 ZNF138 PIK3C3 FBXO30 EYA3 NAGK ABHD1 NIPAL1 STKLD1 HSPA9 IRF2BP2 C1GALT1 KANSL3 PCM1 SPATA6 NAB1 DHX58 ABHD17A GUSB SENP8 PARP12 H3C15 SYNJ2 MTFR1L STAMBP KNSTRN VPS33B RPL6 YTHDC2 WDR91 PDZD8 CABIN1 WBP4 CAST RPL11 NDUFB6 ZFAND2A ZNF787 WSB2 ACSS2 STAT2 SLC39A11 PUSL1 MICA KLHDC8B PRG4 IFI6 IDNK AQR MYO10 COPA SWSAP1 GSTK1 STAM NPC1 HLA-DRB5 XPR1 TMEM106A ARB2A TTC9 GRPEL1 COQ8B RPL3 ZCCHC2 ANAPC1 PSMD4 GCNT2 RPS27A BAIAP3 RBKS ALYREF DOP1A MEPCE P2RX4 DHRS7B TMTC2 NUDT22 CD44 PARL LRRC42 STARD3NL SF3A3 RACK1 DDHD2 IPMK CAB39L GPT2 CNOT4 NDUFB10 PEX7 SLC25A51 FANCI KIAA0930 ZGPAT ARHGAP44 CYB5R1 ENTPD7 OPA3 RPL4 CCDC9B PPM1F GPR65 RPRD1A TRAF3 MAPK8IP2 GPX1 IFI44L TRA2B AURKAIP1 HEXB UPP1 CCDC28B MRPS25 VPS41 IFFO1 POLR3D TATDN3 RSAD2 FIP1L1 SLC24A1 DOCK9 DNAJB9 DDX18 DAPK3 TCHP CBX8 SLC71A2 TRIM5 IKBIP COQ2 ERO1A PGS1 AFG2A MTIF3 NELFB GSR GALC TNFRSF10B HERC6 RPS27 SLBP CNTRL ST7L B3GALT4 PPP1R12B PPP2R3C ACADVL BDP1 OTUD4 SLC7A6 PGM5 UROS ZNF107 AP1S3 CMTM1 RIF1 DUS2 RCC1L ANGEL1 DDX24 ARPP19 NPRL3 COMMD8 PPP1CC SMIM26 ARRDC4 CDC34 ECD ZNF250 RNF43 DTYMK TAX1BP3 FCMR RRAGC MVD UHRF2 C9orf40 DTD1 QSOX1 MSRB2 NAA30 OTULIN LGALS8 BMERB1 FYN LSM12 MAP3K12 TRPS1 SCARB1 MX1 PAM ACTR3B FAIM EPSTI1 NAXE RPL7A ARIH1 TNPO1 SNX11 ARMC2 CHIC2 SLC30A1 PTMA MOK CARD19 PHF11 PPT2 TMED1 PPP4C LYSMD2 CCDC157 TCP11L1 CBX1 ADAM17 ELP3 SPTB UBE2M PWP1 GTF2F2 ADAP1 TMEM106B IL10RA CISD1 POLD3 IFI35 ADAMTSL4 SMPD3 GFUS PPP1R14B PEX16 ZBTB39 ZFPL1 MTOR CCDC69 DDB1 PIK3IP1 CSPP1 NCLN S100PBP MSI2 PITPNB GPX4 AMACR TWF2 ZNF211 TIMM10 PIP4K2B SSBP3 ZNF737 RHOT2 LRRC8C RPL13A CFD CAPNS1 GCFC2 ZNF91 LAP3 API5 TTLL5 DNAJB2 CSTB UGGT1 TMEM223 ANKS3 CNOT11 ZNF3 UBE2L6 PRP4K FBXW5 CLSTN3 CDIPT SGPL1 PBXIP1 CIITA ZNRF1 USP24 SS18 NFX1 TCEA2 NANOS1 PSME3 CYREN CNOT1 SLC37A2 LRRC75B CHMP1A SCML4 TMEM165 CSTPP1 RUVBL1 NKX3-1 AVIL TTC38 ERBB2 MIX23 ZNF93 BCAT1 AP3B1 SQSTM1 RPS6 ACOT13 RAB11FIP2 MED16 HRK GPR61 TSR3 RPA2 SYNE1 KDM2B ARL17A C4orf33 ZKSCAN4 EIF1 BRI3BP STK11IP ENY2 SND1 SLC41A2 NPRL2 GBP3 MOB3B DHRS12 IKZF5 RNLS DDX31 KPNA6 XAF1 NFXL1 THUMPD1 SEZ6 RAB7A RPL23 EIF4A3 RRAGA TIMM23 ARF5 HERC5 TCAIM NSUN3 MED1 CLEC12A LY75 SLX4IP CORIN MSRA GAA EIF4ENIF1 RPS14 REV1 LIG3 ENKD1 TTC4 NECTIN2 HLA-DRB1 COQ7 ACTR1B GOLGA8A PTPRN2 ASNSD1

Column: 13059_2017_1156_MOESM2_ESM.xlsx-Monocytes_neutrophils-Ensembl_ID; 13059_2017_1156_MOESM2_ESM.xlsx-Monocytes_neutrophils-HGNC_symbol
Genes (15): PDE5A SLC22A5 PALS1 PDSS1 GPR68 CEBPB TRIM13 NOCT DGKE SP110 SMAGP FAM20A RAB5IF SHE NBPF3

Column: 13059_2017_1156_MOESM2_ESM.xlsx-Monocytes_T_cells-Ensembl_ID
Genes (14): RPS26 CD200R1 LITAF TIPARP SLC44A2 NLRP2 VMP1 NPIPB15 MCL1 KANK1 NAMPT ZNF154 KLF6 PDE4B

Column: 13059_2017_1156_MOESM2_ESM.xlsx-Monocytes_T_cells-HGNC_symbol
Genes (15): TIPARP ZNF154 NLRP2 SOD2 PDE4B KANK1 LITAF NPIPB15 RPS26 MCL1 SLC44A2 NAMPT CD200R1 VMP1 KLF6

Column: 13059_2017_1156_MOESM2_ESM.xlsx-Neutrophils_T_cells-Ensembl_ID
Genes (401): PAF1 RBBP9 YEATS2 FAM111A GALNT2 C1orf162 NF2 TMEM41B BAHD1 STK24 ERN1 ZNF777 CPNE8 ZNF805 THEM6 TMT1A RPS6KA2 LDLRAD4 SERPINB6 INCENP PDXK SIGMAR1 QKI FBN1 RAB22A MICALL1 HMGA1 KDM8 CCNY AOAH RUBCN NARF PRKRIP1 BRCA2 MTHFD2 CD93 SLC2A9 NFATC2IP SFI1 DNAJB11 OSBPL5 DPYSL2 ROCK2 LIN54 ERMARD INPP4A CPNE5 TXNDC5 DUSP10 FNBP4 ZCCHC14 GYG1 AKR1C3 KYNU NT5C3A MROH8 TAF5L MED12L BRD9 TBC1D2B MLKL ZNF445 DCAF11 GNG7 POLE TSPAN17 DHRS13 LRRC23 KIAA0513 KIAA1191 RBM28 HLA-DPA1 WBP11 CD74 SIK2 GNS RGPD1 SAYSD1 CDR2 NUDT17 TBCD RBM43 PHACTR2 TACC3 SH2D1B MEN1 SMTN EFHC1 SPATS2L STAT5B C1orf21 APLP2 TXLNA DHX32 SRSF2 TAF6 MAN1A2 AFF1 NREP ZNF44 GPI RAB34 WDSUB1 ARSB SETD4 AKAP13 AP3M2 UBE2F COG1 RGPD3 ABL1 LPCAT4 ITGB1 SETD7 INO80 TSPAN32 PDXDC1 SP140 MAPK14 LRP2BP ZNF496 RGPD4 MPPE1 NOTCH2 RNF216 B4GALNT3 TBC1D16 UBA7 TEX30 GRAMD1A ZNF71 ZNF226 GALNT10 NSUN2 ICA1L MSL2 MFSD11 LPAR6 ERICH1 G3BP2 FAM241A SLC25A24 UBE2I TM9SF4 DRG2 FERMT3 OGDH CASP4 FADS1 PTDSS2 GPATCH3 KCTD15 HK1 MKNK1 FOS ZC3HAV1 SHFL ARL6IP5 SLFN11 PYGB DMXL2 WHAMM ENO1 INTS15 MATCAP1 ACVR1B NHEJ1 ABCF1 CIZ1 SPECC1 SESN1 ARPP21 POMGNT2 MED27 ZNF473 MEF2C PRELID2 LYZ SMPD4 TCTN1 USP6NL IL27RA PPEF2 EFTUD2 GRK3 SRBD1 HEXA REEP5 MEIS1 ATF7IP2 DFFA DDX27 YARS1 SMARCA4 MOV10 BBS2 NOD1 RABL3 ZNF362 PKNOX1 CTSB BMP1 KLRB1 ZNF689 ILF3 PSPH VOPP1 SHCBP1 TOP3B ZNF346 ASPHD2 MARK4 GPR171 SERPINB9 GARRE1 PLEKHA7 C1S HYLS1 PSMB2 PAXIP1 RABL2B PRPF38A GATAD1 VMAC RCCD1 MYBL2 TSHZ1 HIRA BTBD3 RTCA LIMK1 HNRNPL ABCB9 MAP3K1 CCDC146 FOSB DCTN6 MAN2A1 DMAP1 DNAJB1 PLEKHB2 NTPCR ZNF224 CDYL2 SNX33 JAKMIP3 KLRG1 RIN2 PMFBP1 SESTD1 ADCY9 SELENOK CISH H2BC5 IGHMBP2 NDFIP1 HLA-DRA HOXA1 FYRD1 ANXA1 SDE2 TSPAN31 NUP93 PATZ1 BRD7 POFUT4 MAP3K20 NANS NAA80 GLIS3 WARS1 THAP4 TRPT1 BAG1 CASP1 CSRP1 SMAD5 NLRC5 PIGB DUSP5 LIMS1 TBC1D9 FAM78A DGLUCY NSUN6 PSMC6 TBC1D9B PPP2R2D HAVCR2 AHNAK ZSCAN25 RAPGEF1 MAPK8IP3 IL18RAP CD86 SH3YL1 RABL2A FNBP1L RBAK MCM3AP NFRKB NRN1 EPHA4 INPP5D SPNS1 MACF1 GPR52 SREBF1 ERP44 H4C8 PITPNC1 EIF4A1 KLHL42 NAIP NOD2 PSTPIP2 SLC4A1AP NOA1 PRMT5 MED6 WDR73 CYB561 ABCC1 SPN VCAN STAT5A IL15 PYURF EMILIN2 ARHGAP35 TGFBI PGAP6 ACSF3 HPGD APOBEC3C CREB3 DOLPP1 CDK2 EIF5 ITPRID2 FRMD4B CD46 ORC2 ADCY7 H1-4 ZC3H14 SH3RF3 ITGB2 DGKD NOL9 WDFY1 VTI1B RNASET2 GALNT6 ECPAS H2BC15 MED23 NRBP2 CDH23 SP140L SEC23B TGIF2 OAS1 IFI16 NFATC1 EIF3A APOBEC3G ZNF747 ENC1 CDCA2 LILRB4 RNF10 MAPRE1 EPHB6 ST7 TTL TNFRSF10D FLI1 PACSIN2 SUPV3L1 PAFAH1B3 CPSF7 PPARA TMEM248 EIF4G1 INSR EPM2A RGPD2 ANXA2 AGAP2 PVR ARHGEF18 SNRPA1 LPIN1 RTL6 IL4R TLE5 CMTM8 NCOA3 ARHGAP21 TMEM62

Column: 13059_2017_1156_MOESM2_ESM.xlsx-Neutrophils_T_cells-HGNC_symbol
Genes (404): PPEF2 NOTCH2 ABL1 VMAC RGPD1 VTI1B CMTM8 GALNT10 TSPAN32 THAP4 ZNF44 BAHD1 SH3RF3 DMXL2 MAPK14 HLA-DPA1 BMP1 WBP11 FYRD1 MLLT6 C1orf21 ACSF3 MOV10 INPP5D NFATC2IP C1S ZNF346 ARL6IP5 TGIF2 PSMB2 H2AC8 NANS PKNOX1 SETD4 ENO1 PIGB KLRG1 NRBP2 SLC25A24 ZNF805 ECPAS MFSD11 CTSB GPR171 ZNF777 MICALL1 CCDC146 PSMC6 IL15 ACVR1B MTHFD2 CISH TACC3 INSR POMGNT2 FAM111A RNASET2 PYURF GARRE1 SERPINB6 STAT5B CCNY SFI1 ADCY7 GALNT2 SLC2A9 ZC3H14 AHNAK TSPAN17 MARK4 RBBP9 LILRB4 CDYL2 TRPT1 RIN2 SP140L WHAMM MLKL NCOA3 HYLS1 SRSF2 KCTD15 SNX33 IGHMBP2 VOPP1 MROH8 HMGA1 NFRKB CDK2 KIAA0513 CDR2 UBE2F EFTUD2 DHX32 ZCCHC14 ATF7IP2 VCAN LYZ FAM241A ZNF362 PMFBP1 CASP4 ANXA1 NSUN2 SMARCA4 ERMARD HEXA CIZ1 SMAD5 ZNF71 INO80 ERN1 DDX27 AFF1 TBC1D9B ORC2 SESTD1 NOD2 CD74 KYNU WDSUB1 HIRA EFHC1 ZNF747 FOS PAF1 MCM3AP GPATCH3 EMILIN2 OSBPL5 SMPD4 ABCC1 IFI16 CDH23 DNAJB11 HAVCR2 DPYSL2 AP3M2 CD86 SEC23B MAN1A2 TAF6 PTDSS2 INCENP AKR1C3 DGKD PAFAH1B3 CREB3 ANXA2 TBCD LPAR6 NTPCR ARHGEF18 TBC1D16 CD93 G3BP2 ZNF496 LIN54 STK24 MEN1 GALNT6 SESN1 MSL2 JAKMIP3 ITGB2 ARSB GYG1 ITGB1 NLRC5 CPNE5 RABL2B CISD3 AKAP13 QKI CD46 HPGD INTS15 EIF4A1 TSHZ1 USP6NL ST7 MAP3K1 AOAH TM9SF4 SREBF1 SLFN11 EPHA4 RAB34 BRCA2 APLP2 MAN2A1 PRELID2 TMEM248 C1orf162 ARHGAP35 SMTN TMEM41B TEX30 MT-ND6 DUSP10 FNBP1L RABL3 DOLPP1 HNRNPL YEATS2 PLEKHB2 EIF4G1 RUBCN GNS POLE MED27 STAT5A ERICH1 PVR RCCD1 PGAP6 APOBEC3G NOD1 SRBD1 FOSB POFUT4 MED23 GPI RBM43 RNF216 ARHGAP21 SH3YL1 MYBL2 OAS1 SDE2 PPP2R2D SP140 PAXIP1 SPN TGFBI H4C8 MED6 NREP CYB561 EIF3A TCTN1 NT5C3A BAG1 PSTPIP2 HLA-DRA PDXK MACF1 NAIP IL27RA RTL6 NDFIP1 ASPHD2 KLRB1 TXLNA NUP93 HOXA1 PATZ1 COG1 PRPF38A FERMT3 WARS1 ENC1 ARPP21 CPNE8 KLHL42 TTL LPIN1 NARF TBC1D2B MT-ATP8 BBS2 GLIS3 IL18RAP NHEJ1 SAYSD1 SHFL RGPD2 SIK2 CDCA2 TOP3B NRN1 BTBD3 MEIS1 H1-4 SHCBP1 ADCY9 ROCK2 CSRP1 RBM28 RTCA NOA1 BRD9 RPS6KA2 REEP5 ZSCAN25 RABL2A TSPAN31 GNG7 MED12L PRKRIP1 ITPRID2 APOBEC3C FLI1 NFATC1 SPNS1 NUDT3 TNFRSF10D SETD7 ZNF473 SIGMAR1 PLEKHA7 OGDH SNRPA1 MAPRE1 MATCAP1 DRG2 ZNF689 RAB22A DGLUCY TAF5L BRD7 EPM2A RAPGEF1 GRK3 PSPH UBA7 PRMT5 LRP2BP DHRS13 NUDT17 DNAJB1 GPR52 FNBP4 H2BC15 IL4R SLC4A1AP NOL9 KIAA1191 MAPK8IP3 SPECC1 ZC3HAV1 FBN1 FAM78A DMAP1 PACSIN2 ILF3 ABCB9 GRAMD1A PDXDC1 DFFA LRRC23 NSUN6 TMEM62 PITPNC1 DCAF11 PYGB TLE5 AGAP2 KDM8 LIMS1 FRMD4B YARS1 DUSP5 PPARA TXNDC5 MEF2C LIMK1 ICA1L HK1 ZNF445 RGPD4 WDR73 ABCF1 H2BC5 LDLRAD4 WDFY1 CASP1 SERPINB9 PHACTR2 DCTN6 B4GALNT3 EIF5 SH2D1B TMT1A GATAD1 FADS1 NF2 INPP4A ZNF226 SPATS2L SUPV3L1 LPCAT4 MKNK1 MPPE1 UBE2I RNF10 THEM6 CPSF7 TBC1D9 EPHB6 RBAK ERP44 RGPD3 ZNF224
